Paper: PMC9128172
Gene lists read by software from the paper's tables and supplementary files (Rummagene). Names were converted to human gene symbols, whatever the organism studied; row order is not kept.

Column: CAS-113-1843-s003.docx-0-ALK
Caption: isoforms present in STS. The genes targeted in this panel are listed in Table **S1**  Table S1‐S5  Click here for additional data file
Genes (8): ASPSCR1, ATF1, ATIC, BCOR, CAMTA1, CARS1, CIC, CLTC

Column: CAS-113-1843-s003.docx-0-CREB1
Caption: isoforms present in STS. The genes targeted in this panel are listed in Table **S1**  Table S1‐S5  Click here for additional data file
Genes (9): CREB3L1, CREB3L2, CREB3L3, CSF1, DDIT3, ERG, ETV1, ETV4, ETV6

Column: CAS-113-1843-s003.docx-0-EWSR1
Caption: isoforms present in STS. The genes targeted in this panel are listed in Table **S1**  Table S1‐S5  Click here for additional data file
Genes (9): FEV, FLI1, FOSB, FOXO1, FOXO4, FUS, GLI1, HEY1, HMGA2

Column: CAS-113-1843-s003.docx-0-JAZF1
Caption: isoforms present in STS. The genes targeted in this panel are listed in Table **S1**  Table S1‐S5  Click here for additional data file
Genes (9): MEAF6, NAB2, NCOA1, NCOA2, NFATC2, NR4A3, NTRK1, NTRK2, OGA

Column: CAS-113-1843-s003.docx-0-NTRK3
Caption: isoforms present in STS. The genes targeted in this panel are listed in Table **S1**  Table S1‐S5  Click here for additional data file
Genes (9): NUTM2A, NUTM2B, PATZ1, PAX3, PAX7, PDGFB, PLAG1, POU5F1, PRDM10

Column: CAS-113-1843-s003.docx-0-RANBP2
Caption: isoforms present in STS. The genes targeted in this panel are listed in Table **S1**  Table S1‐S5  Click here for additional data file
Genes (9): SS18, SSX1, SSX2, SSX4, STAT6, TAF15, TCF12, TFE3, TFG

Column: CAS-113-1843-s003.docx-0-TPM3
Caption: isoforms present in STS. The genes targeted in this panel are listed in Table **S1**  Table S1‐S5  Click here for additional data file
Genes (6): TPM4, USP6, WT1, WWTR1, YAP1, YWHAE
